Paper: PMC10589583
Gene lists read by software from the paper's tables and supplementary files (Rummagene). Names were converted to human gene symbols, whatever the organism studied; row order is not kept.

Column: medi-102-e35597.nxml--Gene_name
Caption: of the top 10 target genes and their corresponding DEmiRNAs are shown in Table **3**  Statistics of the top 10 target genes and corresponding differentially expressed microRNAs (DEmiRNA)ENGF2ACEVWFTHBDINHAPECAM1SERPINF2NRP1TFPI2
Genes (10): ACE, ENG, F2, INHA, NRP1, PECAM1, SERPINF2, TFPI2, THBD, VWF
